Gene lists read by software from the paper's tables and supplementary files (Rummagene). Names were converted to human gene symbols, whatever the organism studied; row order is not kept.

Genes (10): ADGRV1, CDH23, CHD7, EYA1, GJB2, PCDH15, PPP1R12A, SF3B2, USH2A, WFS1
Column: biomedicines-11-00703.nxml--Gene

Paper: PMC10045163
